Paper: PMC12863267
Source: Rummagene, which extracts columns of genes from supplementary tables. Genes are given as human symbols even where the study used another organism, and not in the table's order.

Column: tvst-15-1-30.nxml-Table_1-Antibody
Genes (5): CD63 CD81 CD9 TSG101 VEGFA
